Gene lists read by software from the paper's tables and supplementary files (Rummagene). Names were converted to human gene symbols, whatever the organism studied; row order is not kept.

Genes (10): COQ2 COQ3 COQ4 COQ5 COQ6 COQ7 COQ8A COQ9 PDSS1 TRIM33
Column: jcm-06-00027.nxml--Yeast
Caption: biosynthesis pathway comes from yeast, and maintains a high homology with mammal gene components (**Table 1**)  Yeast COQ genes and their characterized human homologuesCOQ1COQ2COQ3COQ4COQ5COQ6COQ7COQ8COQ9COQ10PTC7

Paper: PMC5372996
